Source: Rummagene, which extracts columns of genes from supplementary tables. Genes are given as human symbols even where the study used another organism, and not in the table's order.

Genes (21): IRF1, ACSL6, SLC22A5, SLC22A4, CPEB4, GNA12, MLANA, POPDC3, IL2, POLR1H, SH2B3, NAA25, IL4, IL13, TNXB, PTPN11, IL3, RASIP1, CSF2, ETS1, PDLIM4
Column: v1.xml-Table_2-GWAS_gene

Paper: PMC4344185
